Paper: PMC13689334
Source: Rummagene, which extracts columns of genes from supplementary tables. Genes are given as human symbols even where the study used another organism, and not in the table's order.

Column: v1.xml-Table_3-Exposure
Genes (28): IL1RN, CSF2RB, KIRREL2, VTN, LY9, APCS, MMP7, SPINK6, IL17RD, RGMA, ITIH2, POSTN, COCH, FUT3, LEAP2, MGP, DLK1, PCSK9, SIGLEC6, COL10A1, PRSS57, ANGPTL1, SHANK3, RAB31, LPO, NAGLU, SLAMF7, SCARA5
